Gene lists read by software from the paper's tables and supplementary files (Rummagene). Names were converted to human gene symbols, whatever the organism studied; row order is not kept.

Genes (9): NANOG, CD24, CD44, ALDH1A1, KIT, PROM1, LGR5, PTTG1, SOX2
Column: v1.xml-Table_1-Gene

Genes (7): SOX2, CD44, KIT, NANOG, LGR5, ALDH1A1, PROM1
Column: v1.xml-Table_2-A

Paper: PMC10723898
